Paper: PMC5724894
Source: Rummagene, which extracts columns of genes from supplementary tables. Genes are given as human symbols even where the study used another organism, and not in the table's order.

Column: pone.0188772.s010.xlsx-Blad1-Unnamed_0
Caption: 82 TFs in U2OS cells that significantly oscillated (FDR≤0.001) above the 1.1 FC level (**S4 Table**)  Transcription factor results.(XLSX)  Click here for additional data file
Genes (1441): SOX21, USF3, MEF2C, ZNF687, ZBTB33, ZNF407, HES2, ARID4B, MAF, CERS4, BNC2, OSR1, ZSCAN1, NEUROG3, RORC, AP5Z1, NEUROG2, CLOCK, HMGA2, PRDM1, ZNF713, PROP1, NR5A2, ZNF555, TCF15, ZNF322, FOXA2, BARX2, ZSCAN18, MBD4, PAX7, ZNF584, TULP1, ZSCAN29, E2F6, ZNF880, ZNF677, TCFL5, EOMES, ZFP30, ZHX1, TEAD4, FOXK1, ALX4, ID4, TEAD1, TOX4, ZNF383, ZNF266, TBX18, ZNF526, ZNF442, ZNF491, STAT2, ZNF24, ZNF300, HOXC6, TSHZ3, ZKSCAN8, SPI1, ZNF688, ZNF75D, ELF5, HOXA5, HOXA2, ASCL4, SREBF1, MNX1, ZNF600, ZNF443, EGR4, ZNF524, ZEB2, TFAP4, ZFP28, TBX21, BAZ2A, ZNF461, OSR2, ZNF444, ZNF845, ZNF534, MSC, ZNF212, ZNF419, MLXIP, RARA, EBF4, ZNF280D, FOXE1, HMGB1, SP3, NFXL1, EAF2, ZNF184, ZIM3, FOXN2, ZNF589, SOX7, JUNB, HMX3, SP6, HIVEP2, ZNF513, SIX6, PRDM10, RFX3, PRRX2, ZNF268, ZNF274, ARID4A, TBX20, GLIS3, ID3, CTCFL, TGIF2LX, ZNF302, ZSCAN30, SIX5, ZFP37, TWIST2, AIRE, ZNF93, GLI2, HES6, TBR1, NKX2-2, ZNF143, ATF7, E2F5, ZNF674, ZBTB16, HOXC13, TBX3, ZNF415, RUNX2, MEIOSIN, CDX2, RORB, ZNF676, ZNF716, HINFP, TLX2, LIN28B, JARID2, POU6F2, HOXA9, ZNF648, SOHLH1, NR5A1, KAT7, FLI1, HOXA4, MEOX2, PHOX2A, TCF21, ZNF48, ZBTB7B, ZEB1, RUNX1, CCDC169-SOHLH2, SP100, AR, CREM, ZNF679, GTF2IRD2, BBX, ZNF296, CERS6, ZNF114, ZNF248, BMAL1, BHLHE41, HES7, GLI1, SSRP1, ASCL3, ZNF451, NFAT5, SOX3, MXD1, TSHZ1, FOXD4L4, MYT1, NHLH1, ATOH8, UNCX, TCF7, AHRR, DDIT3, GLIS2, DLX1, ETS1, ID2, KDM5B, GCM1, ZNF138, LYL1, ZNF76, TERF1, ZNF691, SRF, BATF2, CAMTA1, ZNF605, ZNF208, ZNF699, INSM1, ZNF420, ADNP, PAX8, MXD4, USF1, MIXL1, TBX5, ZNF83, ZNF492, GCM2, HOXA13, ZKSCAN5, FOXA1, SOX15, ZNF594, ZNF577, TUB, HOPX, ZXDB, ZNF3, ZNF789, MSGN1, MITF, NKX2-6, ZNF543, ZNF404, BACH2, DMRTB1, ZNF112, ZFAT, TEF, ZFP57, NR1I2, ZNF85, CEBPG, ZNF784, ATF1, ZNF267, ZNF695, ZNF367, ZNF776, BARHL2, ZNF43, FOXO3, ZNF644, SPIC, ZNF200, HNF1A, TFAP2A, BCL11B, ESRRB, ATOH7, ZNF502, NR1I3, FOXC1, ZGLP1, MAZ, ZFP42, KLF12, POU3F2, ZNF319, FOXA3, TFCP2, ZFP41, HOXA10, NKX2-3, VDR, TFAP2E, ZNF32, THAP2, TFEB, ZNF846, PRDM12, ZNF705D, ZNF649, MAFB, YY1, YBX1, ERF, ZNF483, NSD2, FOXR1, IKZF4, LHX3, RCOR1, REL, SUB1, ZNF740, NHLH2, CBFB, LHX9, ZNF653, CSDE1, ZSCAN4, ZNF17, TEAD2, CIC, ZNF580, TEAD3, ZNF626, TCF3, SIX2, RARG, ZNF37A, SNAI3, BACH1, DNAJC1, ZNF707, ZNF768, ZNF541, NANOG, ZNF563, ZNF629, ZNF766, ZNF547, ZNF485, GRHL3, ZNF260, HOXA3, ZKSCAN1, ZBTB1, TP63, ETV5, E2F2, FOXI1, CDX1, PGR, VENTX, ZNF99, HLX, IRF9, LIN28A, ZSCAN16, ZNF101, BCL6B, ZNF160, GTF2IRD2B, NR2E1, POU2F3, ZNF236, GTF2IRD1, ZNF641, ZSCAN20, GFI1, ZBTB7C, KLF15, ZBTB18, NR3C2, ZBTB14, ZBTB21, PHOX2B, SOX10, ZNF891, HES1, SP4, ZNF559, PRDM5, TCF12, ELK4, OVOL3, EBF1, NKX2-8, TFE3, PRDM8, ZNF416, SMAD1, ZNF134, FOXD3, ZNF564, ZSCAN21, ZNF540, ZNF141, ZNF616, ZNF610, SP110, HOXC9, LHX4, DMRTA2, ZNF517, ZNF468, HOXC11, TBX15, VAX2, ATOH1, ZKSCAN3, MBD1, ZNF362, ZNF273, EVX2, CDIP1, ATF6, ZNF233, SATB2, SIX1, ZNF573, THRB, YY2, ZNF479, ZNF792, EBF2, BMAL2, PKNOX2, ZNF148, ZNF22, IRF7, KLF3, ZNF20, ZNF219, GSC, RFX5, LBX2, ZBED2, ZNF275, BSX, REST, ZBTB34, FOXD2, NR1D2, TBX10, HNF4A, TERF2, ZNF791, ZNF213, ZNF668, ZNF467, ZNF426, FOXN4, ZNF714, HOXD12, ZNF831, ZNF436, AFF3, ZNF664, ZNF345, RCOR3, ZNF619, PRDM6, ZNF394, ZNF500, ALX3, IRF4, ZKSCAN2, ZIC5, ZNF69, ATF5, PBX3, KLF11, ZNF84, ZNF81, NPAS1, NR6A1, RFX2, ZNF490, ZNF620, ZNF786, ZNF169, ZNF146, ZNF189, NFATC2, AFF4, ARID1A, NR0B1, ID1, ARNT, DLX2, SETDB2, FOXN1, ZNF410, ZNF133, ZFP62, SOX4, INSM2, ZNF470, STAT5B, KLF4, ZNF366, BHLHA15, ZNF780A, CDC5L, ZNF397, ZNF596, ZNF711, PAX9, ZNF217, HIVEP1, DMBX1, TERB1, FOXR2, ZFP2, LMX1A, ZNF835, OLIG3, ZNF536, NOBOX, NFE2, OTX1, ZNF30, JDP2, ARID3A, ZKSCAN7, ZIK1, HSFX1, ZNF440, ZNF317, ZNF157, TSC22D1, ZBTB47, NKX1-1, ZNF484, ST18, CREB3L3, ZNF615, ZNF257, THAP12, ZNF354B, ZNF730, ZNF382, POU3F3, STAT5A, ZNF836, VAX1, ZNF837, CERS5, ALX1, MYCL, ONECUT2, TAL1, ATF3, NR0B2, ZNF396, EBF3, FOXF2, XBP1, ETV4, THAP8, ZNF574, DMRT3, ZHX2, ZNF214, ZNF107, ZXDA, EGR1, PRDM14, THAP11, TFDP3, ZIC2, ZNF135, YBX3, ZSCAN31, DBP, ZBTB32, SMAD7, SOX8, POU6F1, ZFTA, ZNF566, ZNF557, FOXH1, ZNF599, KLF8, NOTO, ZNF519, EHF, ZNF480, TRPS1, ZFP90, DNAJC2, ZNF329, NR2F2, NR4A2, AHR, CSDC2, FOSB, CERS3, ZNF251, SOX18, NR3C1, MEIS1, POU4F2, ZNF700, REPIN1, JUN, SOX1, NKX3-1, ZNF232, RFX7, IRX1, ZNF287, HMG20B, ZBTB17, TULP2, ISL1, HMX2, ZNF71, ZNF583, ZNF562, SIM1, LEUTX, TFAP2D, TCF23, HAND2, ZNF565, ZNF623, TGIF2, ZSCAN5B, ZNF844, TLX1, TFDP2, ZNF575, ARNT2, ZBTB24, MECOM, BAZ2B, ZFP91, ZNF764, PAX2, ZBTB26, ZNF337, TFCP2L1, OLIG1, ZNF473, KDM5D, ZMIZ1, ZSCAN5A, SIX3, ZNF705A, NFIL3, SHOX2, PAX4, ZNF165, ZHX3, ZNF92, ZNF778, ZNF724, IKZF2, HSF2, STAT1, KLF2, HOXC4, ZSCAN22, ZNF222, TP53, ZFY, HMGB2, ZNF607, SPDEF, RHOXF1, GSX1, DLX5, NPAS2, KLF7, ZNF121, ZNF552, TGIF1, ZNF320, ZFHX4, PITX1, HOXD9, TSC22D4, ZSCAN12, CAMTA2, HIVEP3, THAP4, SRY, SIX4, NKX2-4, TADA2B, POU4F1, ZNF174, MESP1, ZNF710, SMAD4, IRF5, NR2F1, CRX, SALL4, KLF16, ZNF614, RHOXF2, ETV6, ZNF772, ZNF497, ZNF446, OTP, RFX1, TGIF2LY, ZNF782, ZNF324B, SNAPC4, ZNF581, ARX, NR1D1, TULP3, E4F1, NR1H4, MLXIPL, SMARCC2, EN1, HOXA7, ZNF860, ZNF512, FOXP4, NCOR1, ZNF701, ZIC1, DMRTA1, TCF4, SOX14, MYOG, CREBL2, ZNF829, MYOD1, ZNF496, DMRT2, THAP7, STAT4, PRRX1, L3MBTL1, BATF3, ZFPM1, HSF1, HOXC5, ZNF800, PRDM13, MGA, DBX1, NR2F6, POU5F1B, PLAG1, SCRT2, ZNF621, MSX2, ETS2, HOXD1, NR1H3, NPAS3, FEV, ZNF777, ZNF516, ZNF692, ZSCAN9, ZNF44, DMTF1, GBX1, ZNF417, PRDM4, ZNF512B, NEUROG1, ZXDC, ZNF528, ZNF25, IRX6, ZBTB7A, ZKSCAN4, HSF5, PRDM16, ZBTB44, ZNF814, ETV7, ZNF652, MLX, ZNF124, DPRX, E2F1, ZNF570, MXD3, FOXO4, TFDP1, ZBTB37, NR2C1, GMEB1, ZNF669, NFX1, ZNF239, FERD3L, CREB3L2, ATF2, ZNF805, ZNF717, CERS2, PRDM2, ZMIZ2, HOXB2, STAT3, ZNF585B, ZNF142, SOX5, PIAS4, ZNF331, FOXP3, TFAP2C, RARB, ZNF660, FOXJ3, ZNF7, PITX3, POU1F1, PRDM9, DLX3, ZNF79, ZNF879, ZNF433, AFF2, MYSM1, ZNF780B, BCL6, MYF5, WIZ, ZFHX2, ZNF18, SOX13, ZNF681, ZNF799, E2F8, HOXB9, FOSL1, ZNF551, FOXD4, TSC22D2, PBX4, FOXL2, HOXA1, GRHL2, ZNF41, ZNF546, ZNF514, GLI3, POU3F1, ZNF177, PIAS1, THAP9, MEF2D, ZNF334, HIF1A, TCF7L2, ZNF709, PATZ1, ZNF813, ARID1B, RBPJL, GATA1, ZBTB48, ZNF391, MYC, ZFP69B, ZNF587, FOXB1, ZNF197, ZNF227, MYCN, ZNF304, EMX1, RERE, NPAS4, MAFA, SMAD5, SNAI2, NCOR2, BARHL1, ZSCAN25, ISL2, PITX2, ZNF256, TTF1, ZBTB12, SOX11, NR2C2, RXRB, ZBTB43, OVOL1, ARID3C, TOX, ZNF33A, ELK3, SMAD9, ZNF841, FOXC2, ZFPM2, PPARG, ZNF816, FOXP2, THAP6, RNF138, E2F3, NFYB, MXI1, ZNF439, MYBL1, HOXA11, ZNF311, HLF, STAT6, ZNF732, SREBF2, ZNF774, TCF7L1, NKX2-5, ZZZ3, TBX2, KDM5A, TBX4, POU5F1, HIC1, HEY2, ZNF423, LHX5, HMBOX1, ZSCAN5C, HELT, ZBTB11, ZNF181, ZNF682, ZNF354C, ZNF441, MESP2, LHX8, NKX6-3, FOXD4L1, E2F4, ZNF675, MSX1, ZNF223, ZNF582, ZNF286A, POU4F3, ZBED1, LEF1, FOXM1, NFIC, ZNF597, ZNF155, ZNF678, RFX8, SETDB1, FEZF2, ETV3L, BHLHA9, ZNF510, SMAD3, ZNF770, SMARCE1, ZNF736, ZNF729, ZNF70, MTA1, FIGLA, ZNF544, CUX2, NKX2-1, ZNF785, HOXB1, ZNF672, NFE2L3, FOXI2, HOXC8, GABPA, ZNF429, ZFHX3, ZNF26, ZNF449, DRGX, ZNF550, ZNF347, HOXD10, CREB3L4, SP9, ZNF561, ASCL1, ZNF827, ZNF771, LBX1, SP7, FOXN3, ETV3, GTF3A, ZNF418, ZNF226, GATA2, ZNF646, ZNF91, ARID3B, ZFP64, ZNF276, THAP5, CREB5, ZNF571, PIAS2, ZNF333, ARID2, ZNF721, ESX1, ZFP69, ZNF852, ELF4, ZNF823, TBX22, GATA4, IRX3, LHX6, ZNF282, ZNF548, HOXB4, ZNF34, TFEC, DMRT1, IRF3, ZNF875, HMGXB4, HMX1, CDX4, ZIC4, TULP4, ONECUT3, PMS1, ZNF529, SALL2, CREB3, MAX, ZNF726, HOXB13, ERG, HSF4, ZNF23, ELF3, SALL1, ELK1, SOX30, ZNF445, ZNF627, ZNF254, SP8, PDX1, NRL, ZNF532, SPZ1, ZFP1, ZNF431, ZNF808, ZNF613, ATF4, MEF2A, KLF6, FOS, SOX2, HOXC10, ZNF567, JUND, ZNF358, ZNF19, ZNF215, ZNF493, RFX4, CEBPA, ZNF667, ZNF579, ZNF140, MBD3, ZNF506, FOSL2, ZNF425, ZNF80, RCOR2, GLI4, HEY1, PIAS3, PPARA, NFYC, ZBTB6, OLIG2, NFE2L1, ZBTB25, ZNF57, SOX9, ZNF572, MYB, DLX4, ZBTB42, RELA, ZNF775, ARID5A, NEUROD1, ZNF705G, KLF5, FOXB2, IRX5, IRX2, HOXC12, ETV1, NR4A3, MYF6, HBP1, THAP10, ZNF765, ZNF680, RXRA, ZNF689, FOXE3, GMEB2, ZNF521, POU2F2, TBX1, TWIST1, GATAD2B, ZNF175, ZBED3, HOXD3, IRF2, ZNF341, ZNF12, SMARCC1, PBX2, GSX2, HES5, IRX4, ZNF354A, SP5, IRF1, DBX2, HHEX, TSC22D3, MYRF, EN2, LCORL, MEOX1, SATB1, FOXF1, ZNF527, HSFY2, UBP1, ZNF487, POU3F4, EVX1, FOXO1, ZNF136, FOXO6, TBX19, HOXB3, CREB1, GRHL1, HMG20A, HMGXB3, PINX1, ZNF75A, LITAF, ZNF665, ZNF655, ZNF35, ZNF569, ZNF28, HAND1, RFX6, ZBTB41, NEUROD6, ASCL2, HES4, MYNN, KLF13, CREB3L1, ZNF683, ZNF66, MECP2, NFATC1, ZNF556, MTF1, DEAF1, ZNF98, ISX, ZNF639, ESRRA, DLX6, SP1, RORA, ZNF630, ZNF697, BHLHE40, MIER3, MAFK, SHOX, MAFF, MBD2, RREB1, ZSCAN32, ZBTB49, ZNF576, ZNF292, UBTF, ZNF45, IKZF3, ZNF14, ZNF230, ZNF205, NR4A1, HOXB5, NKX3-2, ZNF180, NFKB2, ZNF430, ZNF560, ANHX, HOXD4, ZNF628, ZNF33B, TBX6, CTCF, ZNF624, HOXB8, PPARD, PKNOX1, PRDM15, ZSCAN2, ZNF606, ZNF787, NKX6-1, NFATC3, MTA2, SOX17, FIZ1, ZNF790, TBXT, GFI1B, ZNF684, HSFY1, RHOXF2B, PLAGL1, FOXP1, ZSCAN23, ZBTB46, PEG3, SMAD2, RAX2, EMX2, BATF, MEIS2, ZBTB20, GLIS1, SMAD6, SOHLH2, E2F7, RUNX3, HEYL, ZNF281, ZBTB4, MAFG, ZNF501, ZNF773, PAX5, ZNF235, IRF6, HOXD13, ZFP3, ZNF250, NEUROD2, HMGB3, LCOR, ZNF202, ELF2, IKZF5, PBX1, CARHSP1, SNAI1, ZNF100, CEBPE, ZBTB10, ZNF530, FOXS1, ETV2, NEUROD4, ZNF705B, NFYA, LMX1B, HOXD8, ZNF398, ZNF264, HES3, ZNF708, ARGFX, ZNF77, FOXJ1, FOXL1, ZNF586, EGR3, ZSCAN10, ZNF132, USF2, ONECUT1, SP2, ZBTB40, OTX2, OVOL2, PROX2, ZNF611, ZNF263, HOXB6, NFKB1, ZNF746, NFIB, THAP1, AFF1, NFIA, POU2F1, GSC2, ZBTB45, ZNF554, NFE2L2, ZBTB2, GBX2, IKZF1, FOXK2, HNF4G, ESR1, HMGA1, TAL2, GATAD1, ZNF182, KLF1, KLF17, MZF1, TLX3, ZNF793, THAP3, ZFX, ZBTB38, L3MBTL4, ATF6B, VSX1, ZNF749, ZNF568, RAX, NRF1, ZNF763, TP73, BHLHE22, RELB, HOXD11, ARID5B, WT1, FEZF1, ZNF783, ZNF471, BHLHE23, ZNF74, PREB, MEIS3, FOXD4L5, KLF10, VTN, ZNF671, BARX1, PAX6, ZBTB3, ZNF195, ZNF343, ZNF469, CREBZF, ZFP14, FOXJ2, MYT1L, PTF1A, NKX6-2, IRF8, RBPJ, ZNF507, SP140L, LHX2, THRA, GATA6, MTA3, HESX1, NFIX, HIC2, ZNF221, NR1H2, ZNF585A, SP140, FOXG1, ZNF324, YBX2, PBRM1, HOXA6, ZNF460, MNT, ZNF549, ZNF335, PAX1, PROX1, ELF1, KLF9, ZBTB35, FOXD4L3, SOX6, ZNF16, HDX, ZNF662, GATA3, BCL11A, TFAP2B, HMGB4, TRERF1, TOX3, RXRG, ZNF211, ZNF454, ZBTB8A, KDM5C, RBAK, SOX12, ZNF384, ESRRG, FOXQ1, ZNF90, VEZF1, TFAM, ZNF558, ZIC3, ZNF284, GZF1, MYBL2, ZBED4, CEBPD, ZNF525, TOX2, ZNF696, GATA5, VSX2, NFATC4, PAX3, DMRTC2, ZNF821, EGR2, CEBPB, PLAGL2, ZNF408, ESR2

Column: pone.0188772.s010.xlsx-Blad1-Unnamed_1
Caption: 82 TFs in U2OS cells that significantly oscillated (FDR≤0.001) above the 1.1 FC level (**S4 Table**)  Transcription factor results.(XLSX)  Click here for additional data file
Genes (82): ZNF66, ZNF705D, MEF2C, CERS3, CDIP1, NANOGP8, ZNF322, KAT7, POU5F1, ZBTB14, ZNF93, ZSCAN5C, SHOX, ZKSCAN7, CERS2, ZNF730, ZFP57, ZFP69, RUNX2, RBPJ, ZNF84, ZNF487, RBPJL, ZNF44, ZNF311, RHOXF2B, ZNF721, ZNF835, CERS5, RXRG, ZNF705B, MEIOSIN, ZSCAN32, ZNF891, ZNF709, ZNF724, MYCL, BAZ2B, MYRF, ZNF605, CERS4, ZNF729, ZNF260, PINX1, ANHX, ETV3L, ZFHX2, ZSCAN9, HSF5, CERS6, YBX3, ZNF726, GTF2IRD2, ZBTB21, CCDC169-SOHLH2, ZBED1, HSFY2, ZNF525, ZBTB12, ZKSCAN8, AP5Z1, HSF2, BORCS8-MEF2B, PBX2, ZNF26, HOXA10, ZSCAN25, RXRB, ZFP69B, HMGB4, HSFY1, CREBZF, FOXD4L4, ZNF112, ZBTB18, RHOXF2, ATF6B, ZNF695, ZSCAN31, ZNF829, ZNF404, HSFX1

Column: pone.0188772.s010.xlsx-Blad1-Unnamed_3
Caption: 82 TFs in U2OS cells that significantly oscillated (FDR≤0.001) above the 1.1 FC level (**S4 Table**)  Transcription factor results.(XLSX)  Click here for additional data file
Genes (1455): ZNF687, IRX3, ZNF579, ZNF580, ZIC5, MAFF, FIGLA, ZNF626, ZNF543, SP8, ATF2, ZNF433, ESX1, CDX1, DLX6, MITF, HOXC13, ZNF614, ZNF107, ZNF20, SREBF2, MTA3, ZNF587, ZNF502, ZNF600, JUN, GZF1, ISL2, GLI4, ZNF257, HNF1A, ZBTB34, REL, DMRT2, MAFA, ZNF586, NFATC1, ZNF594, PLAG1, FOXS1, ZXDA, BAZ2A, HOXC10, HIVEP1, CLOCK, HNF4A, ZSCAN1, ATF3, HOXD11, NFIX, NSD2, ZNF141, TTF1, ZNF691, ZBED4, ZIK1, ZNF774, ZFPM1, VEZF1, NR5A2, ZNF85, CREB1, HOXB5, ZNF514, BHLHE23, ZNF408, GMEB2, ALX4, LIN28A, ALX3, SMAD2, THRA, ZNF672, ZNF782, ZNF112, ZNF668, ZHX2, ZFPM2, INSM2, PRDM4, POU5F1B, ZNF512, GATA2, HEY2, PAX9, ZBTB11, ZNF101, ZNF324, CERS3, BARHL1, SOHLH2, SOX17, L3MBTL1, RFX8, RREB1, ZNF555, HOPX, TBX5, ZNF880, ZNF655, ZNF358, ATOH1, ZNF805, POU2F3, ZNF92, NPAS1, HSFY1, ZNF736, ZNF91, ZNF519, ISX, KLF4, ZNF479, ZNF671, OVOL2, ZMIZ1, ZNF79, ZNF566, RORC, FEZF2, PROX2, ZNF334, NEUROD4, FOXE3, ZNF528, GLI2, E2F7, ZNF786, MYBL1, KDM5C, ARID3B, SHOX2, ZBTB45, ETV1, ZFAT, TBR1, ZNF202, TFAP2E, CRX, NRF1, ZBED2, ZNF3, YY2, TOX, HOXA2, BAZ2B, TFDP2, ZNF114, POU3F2, ZNF25, IRX5, PITX1, ZNF469, ZNF549, ATOH8, FOXD2, LBX1, NFKB1, PIAS3, PRDM9, ZNF576, HMGB2, ZNF732, GATAD2B, CREBL2, ZNF860, SOX11, GBX2, TEF, NKX6-3, ZNF254, TCFL5, ZBTB44, NR2E3, ZNF717, TAL1, HOMEZ, RHOXF2B, ZNF302, ARID1A, HOXC8, MYSM1, TSC22D1, GSX2, ZNF574, HOXB13, ZIC4, ZNF382, ZNF714, E2F4, ZNF813, DMRTA1, OVOL1, LHX1, GLIS1, SMAD3, HOXD13, NR2C2, RORA, THAP10, HOXA9, FOXH1, ZNF329, AP5Z1, ZNF155, ZNF653, ZNF223, THAP8, NFATC3, BCL6B, MAFG, ZNF629, ZNF705D, ELF1, TFAP2A, ZNF76, ZNF716, NR0B1, ZNF30, MNX1, GSX1, POU3F1, POU3F4, ZSCAN22, ZNF507, HOXA11, SEBOX, SOX2, ZSCAN9, ZNF763, TCF7L1, ZNF596, ZNF551, FOXN2, TFAP2B, SP6, TFCP2, ZFX, ZFP82, PAX2, ZNF174, ZNF217, ZNF559, FOSB, GATA6, RXRA, RAX2, ZNF610, EGR1, MAX, ZNF391, ZNF583, MYF5, DLX3, TP53, ZNF222, ZBTB32, HSF1, HES7, SPZ1, HMGA2, HMGA1, ISL1, ZSCAN16, TUB, GATAD1, NFXL1, GBX1, GRHL1, TULP2, ZNF575, TBX18, ZBTB4, ZNF138, STAT2, ZNF140, ZNF274, STAT6, ZNF354A, SREBF1, ID4, IRX6, HMGB1, HES5, ZNF491, HOXA7, ZNF552, NANOG, SNAPC4, SPDEF, SOX1, ZNF189, ZNF562, ZNF367, GTF2IRD2B, MBD1, ZBTB25, ZNF70, ZNF516, ZFP1, DNAJC1, ZNF630, ZNF180, ZBTB12, TBX1, ZNF665, PBX2, CREB3, IKZF3, ZFP3, HOXD9, HOXD12, MAFK, BARHL2, ZNF500, PIAS1, ZKSCAN8, ZBED1, ZGLP1, ZNF45, ZFP30, TEAD3, ZNF181, THAP11, SMAD4, SP5, CDX2, LEUTX, ZNF485, ZNF263, KDM5A, JUNB, SOX6, THAP5, EMX1, TBX6, ZNF230, PRDM6, MEF2D, ZNF582, ZNF440, PLAGL1, MYC, ZNF333, ZNF320, ZBTB40, ZNF831, ZNF81, CAMTA1, SP7, HELT, SMARCC1, ZEB1, GCM2, PRDM12, RARA, MIXL1, ZNF226, NFATC4, ZFP90, ZNF521, DMBX1, GATA4, REST, ZNF16, OTP, CREB3L1, ZNF423, LHX3, SOHLH1, IRX2, GTF3A, ZNF197, CUX1, SMAD1, SP1, TLX2, ZNF324B, ZNF100, MXD1, MTA2, ZNF44, ZNF554, ZBTB49, ZXDC, CDX4, ZNF250, SNAI3, FOXE1, TWIST1, SOX3, NPAS3, FOXP4, ZNF766, TAL2, ESR2, ZNF28, ZBTB47, ZBTB10, ID1, SSRP1, TBX22, HSF4, LMX1A, ZNF627, ZNF75D, DMRT1, MNT, HOXC4, VAX2, ZBTB3, YBX3, ZBTB42, NFATC2, ZBED3, ZNF563, PREB, TEAD4, FERD3L, ELK1, RHOXF2, CCDC169-SOHLH2, ZNF669, ZBTB1, ZNF227, SIX4, TFDP3, SNAI2, RFX2, ZNF195, CEBPA, ZNF205, ASCL4, GFI1B, HES1, FOXF1, MECP2, ZNF410, FLI1, ZNF770, NKX2-5, ZNF212, HMG20B, HOXB3, ZNF546, ZNF280D, EGR4, DMRTA2, MYRF, SALL1, ZNF124, ZNF710, MTA1, ZNF567, FOXG1, ARID4B, ZNF776, SMAD5, GLI1, ZHX3, ZMIZ2, ARID5A, BARX1, ZNF57, KLF11, OLIG3, ATOH7, ZFHX3, E2F2, ZNF208, TFAP2C, JUND, EMX2, ZNF248, ZNF32, ZFP69, ZBTB14, ZNF2, EHF, POU4F2, PATZ1, ZNF496, HIC1, ZNF419, ZNF331, SCX, RHOXF1, USF3, TBX20, TCF4, CERS4, TBX2, ZSCAN29, LEF1, TCF7L2, NCOR2, ZFP69B, BNC2, HOXD3, TFAP4, DBX2, POU3F3, TERB1, NR3C2, SOX7, SP2, ZNF165, HNF4G, RARB, NR4A3, ZNF394, ARID1B, NEUROG2, ZNF771, ZNF561, POU1F1, PAX7, TRPS1, UBP1, NEUROD6, FOXD4L1, PHOX2B, NR6A1, ZNF664, ZNF33B, TEAD2, HOXB2, ZNF852, KLF2, ATF6, ZNF878, ERF, NEUROD2, CEBPE, FOXI1, ZNF599, DLX5, ZNF689, EBF4, TCF15, ZBTB48, FOXK2, ZNF300, SMAD9, ZNF221, TFEB, ZNF684, AFF1, ZNF431, SP140, CREB5, HESX1, NPAS4, ZNF43, PRDM8, HOXB6, HSFX2, ZIM2, KAT7, SPI1, DMRT3, THAP4, SIX6, ZNF460, ZNF471, ZNF536, SOX5, ZNF787, NKX2-2, ZNF585B, ZNF584, PAX5, THRB, ZNF777, ZNF347, ZNF624, TSHZ3, ZNF701, PPARA, HOXB1, TFDP1, CREM, HLF, PIAS4, ZNF585A, ZNF682, ZNF652, UBTF, RFX5, ZNF564, SP9, IRF1, INSM1, PRDM5, MECOM, ZFP62, MEIS3, ZFHX4, ZNF513, HMBOX1, ZSCAN23, EVX2, ZSCAN2, ZIC2, FOXD4L3, ETV2, FOXD4L5, SIX2, TFE3, ZNF683, ETV6, GRHL2, HOXB8, CSDE1, KLF9, RUNX3, HAND1, SP4, PRRX2, ZFP37, ZNF679, TGIF1, ZNF18, MSC, ZNF644, ZNF611, ZNF879, HOXA13, HOXA6, NPAS2, MAF, THAP6, TBXT, ZSCAN21, ZNF814, MLXIPL, ZNF517, RFX6, ZKSCAN1, TULP1, ZFP14, YBX2, NR1H4, ZNF740, NR1I2, PRRX1, TP73, MYB, E2F6, BCL11A, ZNF69, SOX14, ZNF607, KLF14, PAX4, TLX3, ZBTB7C, POU6F2, NFE2, MAZ, ASCL3, TCF21, ASCL2, ONECUT1, PRDM14, NHLH1, IKZF2, ZNF416, ZNF132, FOXP1, YBX1, ZNF709, ZFP42, GATA1, PRDM15, ZNF384, TFAP2D, HES6, BMAL2, ZNF792, ZNF780B, THAP7, CARHSP1, ZNF790, FOXR2, ETS1, ZNF77, ATF6B, ZNF234, ZNF667, ZNF415, DPRX, ZNF772, EBF3, ZNF286A, LCOR, OTX2, ZNF560, NKX2-1, KLF3, BORCS8-MEF2B, EGR3, HOXB4, CEBPB, MSX2, ZNF426, PEG3, PBRM1, MXD3, CTCFL, ZSCAN12, ZNF827, ZNF676, OSR1, HOXA4, ZNF681, ZNF506, FOXB2, ATF5, ZNF383, IRX1, DNAJC2, ZNF678, ZNF572, ZNF34, ZNF541, MYCL, E2F8, ZNF117, IRF8, ZIC3, PPARG, HOXA5, E2F5, FOXO6, FOXO3, ZNF84, L3MBTL4, ZIM3, ZNF235, ZNF705G, NR2C1, ZNF418, NKX2-6, ZNF154, ZNF565, GTF2IRD1, BSX, EBF2, ZNF846, ZNF639, HOXC11, ZNF589, ZNF677, BHLHA9, RELB, ZNF708, TSC22D3, ZNF484, STAT3, ZNF335, NFYA, MAFB, ZNF366, NFIB, TWIST2, NEUROG1, AR, ZNF287, SOX30, ZIC1, WT1, ARX, ZSCAN31, MIER3, NFYB, ZNF80, NR2F6, HIF1A, NR2F2, ZNF785, ZNF215, SETDB1, TFAM, ZNF121, TLX1, TADA2B, ZNF283, NFE2L3, ZNF483, ZNF613, ETV5, HOXB9, MZF1, NR1H3, ZNF490, HMG20A, ZNF692, ZNF556, RAX, FOXL2, NR4A1, ZBTB20, DMRTC2, FIZ1, DDIT3, OVOL3, ZNF577, ZNF628, ZNF493, AHR, MBD4, HHEX, ZNF845, IKZF5, ZZZ3, ZNF432, RNF138, IRF4, RCOR2, ZNF841, ARID3C, ZNF12, ZNF292, ZNF214, THAP3, ZSCAN5A, SPIB, ZNF200, ARGFX, ZNF696, VAX1, PRDM16, ZNF713, ZBTB46, ZNF26, NR2F1, MYNN, ARNT2, ELF5, HDX, ZNF557, GRHL3, FOXD4, NEUROD1, MYOG, ZNF19, FOXJ2, ZNF778, ZNF93, PBX4, PITX3, ZNF417, E2F1, ZFP41, HIC2, TULP4, ZNF615, ZNF497, NOTO, POU5F1, ZKSCAN5, HSFY2, ZNF33A, BHLHE41, USF1, CIC, HOXC5, E4F1, NFAT5, TGIF2, ZNF268, ZNF8, ZNF648, ZNF527, GLIS2, LHX5, MYF6, MXD4, ZNF844, POU2F1, LYL1, NFKB2, ZNF441, NKX3-2, TBX10, LHX8, ST18, ZNF467, GSC, NR1D2, LITAF, ZNF526, ZBTB35, ZNF550, ZBTB18, TERF2, IRF7, CREB3L4, HAND2, ZBTB24, SPIC, ARID4A, ZNF749, ZNF548, IRF2, BACH1, ZNF251, NR4A2, ZNF41, EVX1, HNF1B, ZNF568, TBX4, ZNF780A, SIX5, EOMES, ZNF397, PITX2, LIN28B, ZNF625, LMX1B, TFCP2L1, FOSL2, PKNOX2, TGIF2LY, ZNF529, GLIS3, GFI1, TBX3, MYOD1, RELA, GLI3, HOXB7, ARID5B, MSGN1, KDM5D, FOXP2, LHX2, ZBTB37, STAT4, NR1D1, NKX3-1, ZNF157, MLX, HOXD1, ELF2, OLIG2, VDR, SP110, SATB1, ZNF800, NFIA, HOXA10, CERS5, PBX1, ZNF169, ZNF675, TCF7, CERS6, NKX2-3, CERS2, CEBPD, MEF2B, POU2F2, IRX4, TEAD1, ZNF443, DUXA, SP3, TOX4, RCOR1, SOX4, ZFP91, ZSCAN32, HMX1, ZNF746, ZNF816, PRDM2, ZNF793, IKZF1, ZBTB33, PDX1, SP140L, RARG, ZNF282, SOX9, ZNF765, RERE, BHLHE40, ZNF213, SALL2, SMARCC2, ZNF700, ZNF354B, RORB, HIVEP3, FOXL1, ZNF48, HOXC12, ZNF341, XBP1, BATF3, ESRRB, BBX, PBX3, HES4, ZNF276, KLF10, TBX19, ZNF177, ZNF737, ZBTB38, BATF2, SIX3, ZNF219, ZNF775, ZNF623, TBX15, ZNF146, TULP3, ONECUT2, TRERF1, ZNF783, ZBTB41, ZNF768, MBD2, ZNF35, DMRTB1, SNAI1, SIM1, POU6F1, CDC5L, EN2, TBX21, NR3C1, TOX2, STAT5A, NKX6-1, ZSCAN5C, SETDB2, ZNF705A, ZNF14, FOXJ1, VENTX, FOXN1, ZNF621, FOXR1, HMGXB4, THAP1, ERG, BHLHA15, ZNF875, ZBTB8A, ZNF784, SOX21, ZNF808, ZNF319, SCRT2, ZSCAN20, ZNF670, VSX1, ZNF420, ZNF175, NKX2-8, FOXA3, FOXB1, POU4F1, PHOX2A, FOXM1, ZNF789, PTF1A, RFX4, VSX2, ZNF468, ZNF791, NR1I3, FOXK1, GCM1, ZEB2, ZFP64, ZNF619, ZSCAN4, ZFTA, RXRB, TCF3, ZNF229, ZNF658, NFIC, ZNF544, TADA2A, GTF2IRD2, ZNF540, IRF9, PRDM13, NFE2L2, ZNF865, KDM5B, MYCN, ZXDB, ZNF37A, ZNF446, PIAS2, ZNF646, SCRT1, SUB1, HOXD10, HES3, ZNF148, ZNF17, ATF1, ZBTB17, BCL11B, SRF, ZNF699, SMARCE1, ZSCAN18, NOBOX, HMX3, ALX1, NR5A1, CAMTA2, MBD3, ETV4, ZKSCAN4, MYT1L, FOXD3, SRY, ZNF524, AFF4, SALL3, ZNF304, GATA3, PGR, HES2, FOXN4, ZNF821, ZNF264, PAX6, ZBTB21, DLX1, ELF3, TSHZ1, CREB3L2, ZNF444, HOXD8, ZBTB6, HMX2, NFIL3, MSX1, HEY1, ZNF75A, GTF2I, FOXO1, HOXA3, NR2E1, MEF2A, ZNF451, OSR2, ZNF22, ZNF429, ZNF407, HOXA1, CTCF, ZNF449, E2F3, TFEC, ZNF284, ZNF688, YY1, PAX3, ZNF436, IRF5, PRDM1, ATF7, STAT5B, AFF3, ZNF135, RBAK, HOXD4, VTN, CDIP1, TGIF2LX, PMS1, AIRE, DLX2, KLF7, EN1, ZNF24, SATB2, GATA5, KLF13, TSC22D4, HMGXB3, HOXC6, ARID3A, NRL, ID3, ZHX1, MESP2, TP63, FOXQ1, ZNF239, ESR1, ZNF23, ZNF160, ZNF454, PPARD, ZNF275, SOX18, ZNF266, PROP1, EBF1, ZNF136, ID2, KLF1, FOXA2, ZNF184, NFE2L1, SOX8, THAP9, ARID2, UNCX, SP100, ZNF569, ZBTB7A, NR1H2, NKX1-1, LHX6, HINFP, WIZ, FEV, ZNF134, EAF2, ZNF597, HBP1, HEYL, FOXO4, ZNF267, ZNF492, EGR2, ETS2, FEZF1, MEOX2, ZNF442, THAP12, ZNF836, ZNF573, ZNF439, ZNF680, NHLH2, NFX1, ZNF662, ZNF99, MLXIP, GABPA, ZNF530, ZNF98, ZNF83, FOXI2, BMAL1, MXI1, ZNF773, ASCL1, ZNF10, NCOR1, KLF8, MTF1, IRF3, BATF, ZNF317, DRGX, SMAD7, FOXD4L4, KLF15, ZNF74, FOS, TCF12, SOX12, ZNF512B, PAX1, KLF5, HSFX1, FOXC2, ELK3, ZNF570, ETV3, FOXD4L6, ESRRG, ZFP28, MEIS2, JARID2, ZNF711, SOX10, MESP1, ZKSCAN7, AHRR, REPIN1, ZNF510, ZNF532, FOXN3, NKX2-4, USF2, LHX4, PROX1, ZNF398, FOXA1, DMTF1, ZNF337, ZFP2, ZNF697, RFX3, ZNF256, SOX15, ZNF425, ZNF396, FOSL1, RUNX1, ZNF7, ADNP, TOX3, ZNF473, ZNF616, FOXF2, ZNF71, ZSCAN5B, ZNF501, IKZF4, MYBL2, NEUROG3, ZNF480, GSC2, ZBTB43, OLIG1, ZSCAN30, OTX1, ZFY, CUX2, ZNF641, RCOR3, ZNF620, CEBPG, ZNF823, ZNF799, ZKSCAN3, ATF4, CREB3L3, ZNF571, ZNF182, ZNF674, ZBTB16, ZNF225, ZNF470, RFX1, LBX2, TSC22D2, LHX9, CSDC2, ZNF143, ZNF133, MYT1, FOXJ3, ZNF764, JDP2, PINX1, ZNF534, UBTFL1, AFF2, ZNF311, RFX7, NR0B2, ZNF285, ZNF581, ZNF837, ZNF445, ZNF90, SIX1, HLX, ZSCAN25, TCF23, ZNF707, GMEB1, CBFB, BARX2, ZNF660, ZBTB7B, BACH2, ZNF350, ZNF649, ZNF343, ZNF486, DBP, ZBTB2, DEAF1, ARNT, MEIS1, BCL6, ZNF547, ETV7, ZNF296, KLF6, HIVEP2, ZNF281, ZNF322, HMGB3, ZNF253, PAX8, NKX6-2, DLX4, BHLHE22, FOXC1, ZSCAN10, SMAD6, ZNF211, STAT1, KLF12, HOXC9, ZNF461, ELF4, KLF16, ZKSCAN2, KLF17, ZNF273, TERF1, ZNF232, ZFP57, PLAGL2, SOX13, POU4F3, ZNF233, ESRRA, SHOX, MEOX1, PRDM10, MGA, ZNF430, ZNF558, SALL4, LCORL, ELK4, THAP2, ZNF224, ZNF362, ZNF236, DBX1, ZNF345, PKNOX1, ZBTB26, ONECUT3, FOXP3, ZNF142, ZNF606, IRF6, ZNF354C, NFYC
